Paper: PMC3750263
Gene lists read by software from the paper's tables and supplementary files (Rummagene). Names were converted to human gene symbols, whatever the organism studied; row order is not kept.

Column: 1465-9921-14-80.nxml--Gene
Caption: transcription kit (Qiagen). Expression levels were measured using a Rotor Gene 6000 (Corbett) in **1**  qRT-PCR primersNormalisation genesHPRT1YWHAZGenes of interestCXCL10ID1IFITM1IL11IRF1NOX4Serpine 1STAT1
Genes (9): CXCL10, HPRT1, ID1, IFITM1, IL11, IRF1, NOX4, STAT1, YWHAZ

Column: 1465-9921-14-80-S6.xlsx-SSc-ILD_upregulated_genes-Ensembl
Caption: database of interferon regulated genes (IRGs) reported in the literature [28]. This database includes 199**6**  Additional file 6Differentially expressed genes present in Interferome. Excel file, .xlsx extension. The data set contains all of the genes differentially expressed genes in SSc-ILD and IPF fibroblasts compared to control fibroblasts which have been shown experimentally to be regulated by interferons listed in the INTERFEROME database  Click here for file
Genes (39): ACTA2, BHLHE40, CCN2, CCNA2, CCNB1, CDC20, CDH2, CDK1, COL11A1, COL4A1, COL7A1, DSP, ELN, ENPP1, FERMT2, GADD45B, H4C3, ID1, ID3, IGFBP3, IL11, LIF, NREP, PCLAF, PLAUR, PLOD2, PTGS1, RHOB, RRM1, SERPINE1, SLC7A1, SMTN, SMYD3, SRM, TAGLN, TIPARP, TPM1, TUBB2A, ZWINT

Column: 1465-9921-14-80-S6.xlsx-SSc-ILD_upregulated_genes-Symbol
Genes (39): ACTA2, BHLHE40, CCN2, CCNA2, CCNB1, CDC20, CDH2, COL11A1, COL4A1, COL7A1, DSP, ELN, ENPP1, FERMT2, GADD45B, H4C15, ID1, ID3, IGFBP3, IL11, LIF, NREP, PCLAF, PLAUR, PLOD2, PTGS1, RHOB, RRM1, SERPINE1, SLC7A1, SMTN, SMYD3, SRM, TAGLN, TIPARP, TPM1, TUBB2A, TUBB3, ZWINT

Column: 1465-9921-14-80-S6.xlsx-SSc-ILD_downregulated_genes-Ensembl
Genes (130): ADAR, ADH1B, AHR, ALDH2, AMPD3, APOL1, APOL3, BCL6, BST2, BTN3A3, C1S, C3, CASP1, CCL2, CCL7, CD47, CFH, CFLAR, CLEC2B, CSF1, CTSK, CTSL, CTSS, CXCL1, CXCL10, CXCL11, CXCL2, CXCL6, CXCL8, DDIT3, DDX60, DRAM1, EGFR, EIF2AK2, FTH1, GBP1, GLRX, GPR37, H2AC6, HERC5, HERC6, HEXB, HLA-A, HLA-C, HLA-E, HLA-F, HLA-G, HNMT, HSD11B1, IFI16, IFI27, IFI35, IFI44, IFI44L, IFI6, IFIH1, IFIT1, IFIT2, IFIT3, IFIT5, IFITM1, IFITM2, IFITM3, IL15RA, IL6ST, IL7R, IRF1, IRF7, IRF9, ISG15, LAMB1, LAP3, LGALS3BP, LY6E, LY96, MAP3K5, MX1, MX2, MYD88, NAMPT, NFKBIA, NMI, OAS1, OAS2, OAS3, OASL, OPTN, PARP12, PDGFRA, PHF11, PLAAT4, PLPP3, PLSCR1, PMAIP1, PMP22, PSMB8, PSME1, PSME2, PTGES, PTX3, RHOBTB3, RIDA, RIGI, RSAD2, RTP4, SDCBP, SECTM1, SERPING1, SMAD3, SP100, SP110, SRGN, STAT1, TAP1, TFPI, TNFAIP2, TNFAIP3, TNFSF10, TREX1, TRIM14, TRIM22, TRIM8, UBE2L6, UGCG, USP18, VAMP5, VCAM1, WARS1, XAF1, ZFP36L2

Column: 1465-9921-14-80-S6.xlsx-SSc-ILD_downregulated_genes-Symbol
Genes (129): ADAR, ADH1C, AHR, ALDH2, AMPD3, APOL1, APOL3, BCL6, BST2, BTN3A3, C1S, C3, CASP1, CCL2, CCL7, CD47, CFH, CFLAR, CLEC2B, CSF1, CTSK, CTSL, CTSS, CXCL1, CXCL10, CXCL11, CXCL2, CXCL6, CXCL8, DDIT3, EGFR, EIF2AK2, FTH1, GBP1, GLRX, GPR37, H2AC6, HERC5, HERC6, HEXB, HLA-A, HLA-B, HLA-F, HLA-G, HNMT, HSD11B1, IFI16, IFI27, IFI35, IFI44, IFI44L, IFI6, IFIH1, IFIT1, IFIT2, IFIT3, IFIT5, IFITM1, IFITM2, IFITM3, IL15RA, IL6ST, IL7R, IRF1, IRF7, IRF9, ISG15, LAMB1, LAP3, LGALS3BP, LY6E, LY96, MAP3K5, MX1, MX2, MYD88, NAMPT, NFKBIA, NMI, OAS1, OAS2, OAS3, OASL, OPTN, PARP12, PDGFRA, PHF11, PLAAT4, PLPP3, PLSCR1, PMAIP1, PMP22, PSMB8, PSMB9, PSME1, PSME2, PTGES, PTX3, RHOBTB3, RIDA, RIGI, RSAD2, RTP4, SDCBP, SECTM1, SERPING1, SMAD3, SP100, SP110, SRGN, STAT1, TAP1, TAPBP, TFPI, TNFAIP2, TNFAIP3, TNFSF10, TREX1, TRIM14, TRIM22, TRIM8, TXNIP, UBE2L6, UGCG, USP18, VAMP5, VCAM1, WARS1, ZFP36L2

Column: 1465-9921-14-80-S6.xlsx-IPF_upregulated_genes-Ensembl
Genes (55): ACTA2, ACTN1, ALDH1B1, APBB2, AVEN, BHLHE40, CALD1, CCN2, CCT2, CDH2, COL4A1, COL4A2, COL7A1, CSRP1, DUSP1, EIF5A, ELN, FERMT2, GADD45B, GLIPR1, H4C3, HYOU1, ID1, ID3, IGFBP3, IL11, ITGAE, KLF10, LIF, MAP3K7CL, MARCKSL1, MCAM, MGP, MYLK, NREP, PGK1, PLAUR, PLOD2, PLP2, POLR2B, PTGS1, RHOB, RUNX1, SERPINE1, SH3PXD2A, SMTN, SRM, TAGLN, TCF4, TFPI2, TGFB1, TIMP3, TPM1, TUBA4A, TUBB2A

Column: 1465-9921-14-80-S6.xlsx-IPF_upregulated_genes-Symbol
Genes (55): ACTA2, ACTN1, ALDH1B1, APBB2, AVEN, BHLHE40, CALD1, CCN2, CCT2, CDH2, COL4A1, COL4A2, COL7A1, CSRP1, DUSP1, EIF5AL1, ELN, FERMT2, GADD45B, GLIPR1, H4C15, HYOU1, ID1, ID3, IGFBP3, IL11, ITGAE, KLF10, LIF, MAP3K7CL, MARCKSL1, MCAM, MGP, MYLK, NREP, PGK1, PLAUR, PLOD2, PLP2, POLR2B, PTGS1, RHOB, RUNX1, SERPINE1, SH3PXD2A, SMTN, SRM, TAGLN, TCF4, TFPI2, TGFB1, TIMP3, TPM1, TUBA4A, TUBB2A

Column: 1465-9921-14-80-S6.xlsx-IPF_downregulated_genes-Ensembl
Genes (169): ADAR, ADH1B, AHR, ALDH1A3, ALDH2, AMPD3, APLP2, APOL1, APOL3, APP, ATP2B1, ATP6V1B2, B2M, BBC3, BCL6, BST2, BTG1, BTN3A3, C1S, C3, CASP1, CASP4, CCL2, CCL7, CD47, CEBPB, CFH, CLEC2B, CSF1, CTSA, CTSK, CTSL, CTSS, CXCL1, CXCL10, CXCL11, CXCL2, CXCL6, CXCL8, DAB2, DDIT3, DDX60, DRAM1, EGFR, EIF2AK2, FAS, FHL1, FTH1, GBP1, GBP2, GLRX, GMPR, H2AC6, HERC5, HERC6, HEXB, HLA-A, HLA-C, HLA-E, HLA-F, HLA-G, HSD11B1, ICAM1, IFI16, IFI27, IFI35, IFI44, IFI44L, IFI6, IFIH1, IFIT1, IFIT2, IFIT3, IFIT5, IFITM1, IFITM2, IFITM3, IFNGR1, IL15RA, IL6ST, IL7R, IRF1, IRF7, IRF9, ISG15, JUN, LAMP1, LAP3, LGALS3, LGALS3BP, LIPA, LY6E, LY96, MAP3K5, MME, MX1, MX2, MYD88, NAMPT, NAP1L1, NFIL3, NFKBIA, NMI, NQO1, OAS1, OAS2, OAS3, OASL, OPTN, PALM2AKAP2, PARP12, PDGFRA, PGD, PHF11, PHLDA1, PLAAT4, PLPP3, PLSCR1, PLXNB2, PMAIP1, PMP22, PNRC1, PRNP, PSMB10, PSMB8, PSME1, PSME2, PTGES, PTX3, RAB31, RAB9A, RBCK1, RHOBTB3, RHOQ, RIGI, RSAD2, RTP4, S100A4, SAT1, SCRN1, SDCBP, SECTM1, SERPING1, SGSH, SHFL, SLC39A14, SMAD3, SP100, SP110, STAT1, STAT6, TAP1, TFPI, TNFAIP2, TNFAIP3, TREX1, TRIM14, TRIM22, TRIM38, UBE2L6, UGCG, USP18, VAMP5, VAT1, VCAM1, VEGFC, WARS1, XAF1, ZFP36L2

Column: 1465-9921-14-80-S6.xlsx-IPF_downregulated_genes-Symbol
Genes (167): ADAR, ADH1C, AHR, ALDH1A3, ALDH2, AMPD3, APLP2, APOL1, APOL3, APP, ATP2B1, ATP6V1B2, B2M, BBC3, BCL6, BST2, BTG1, BTN3A3, C1S, C3, CASP1, CASP4, CCL2, CCL7, CD47, CEBPB, CFH, CLEC2B, CSF1, CTSA, CTSK, CTSL, CTSS, CXCL1, CXCL10, CXCL11, CXCL2, CXCL6, CXCL8, DAB2, DDIT3, EGFR, EIF2AK2, FAS, FHL1, FTH1, GBP1, GBP2, GLRX, GMPR, H2AC6, HERC5, HERC6, HEXB, HLA-A, HLA-B, HLA-F, HLA-G, HSD11B1, ICAM1, IFI16, IFI27, IFI35, IFI44, IFI44L, IFI6, IFIH1, IFIT1, IFIT2, IFIT3, IFIT5, IFITM1, IFITM2, IFITM3, IFNGR1, IL15RA, IL6ST, IL7R, IRF1, IRF7, IRF9, ISG15, JUN, LAMP1, LAP3, LGALS3, LGALS3BP, LIPA, LY6E, LY96, MAP3K5, MME, MX1, MX2, MYD88, NAMPT, NAP1L1, NFIL3, NFKBIA, NMI, NQO1, OAS1, OAS2, OAS3, OASL, OPTN, PALM2AKAP2, PARP12, PDGFRA, PGD, PHF11, PHLDA1, PLAAT4, PLPP3, PLSCR1, PLXNB2, PMAIP1, PMP22, PNRC1, PRNP, PSMB10, PSMB8, PSMB9, PSME1, PSME2, PTGES, PTX3, RAB31, RAB9A, RBCK1, RHOBTB3, RHOQ, RIGI, RSAD2, RTP4, S100A4, SAT1, SCRN1, SDCBP, SECTM1, SERPING1, SGSH, SLC39A14, SMAD3, SP100, SP110, STAT1, STAT6, TAP1, TAPBP, TFPI, TNFAIP2, TNFAIP3, TREX1, TRIM14, TRIM22, TRIM38, TXNIP, UBE2L6, UGCG, USP18, VAMP5, VAT1, VCAM1, VEGFC, WARS1, ZFP36L2
